Paper: PMC13677733 (part 2 of 3)
Source: Rummagene, which extracts columns of genes from supplementary tables. Genes are given as human symbols even where the study used another organism, and not in the table's order.

Column: 41540_2026_772_MOESM4_ESM.xlsx-III-Unnamed_4
Genes (726): A1BG, AAMP, ABI1, ABI2, ABL1, ACLY, ACP3, ACTB, ACTG1, ACTR1B, ACTR2, ACTR3, ADAM10, ADGRE5, AGER, AHCYL1, AHSG, AIM2, ALDOA, ALOX5, ALPK1, ANO6, ANXA2, AP1M1, AP2A2, APAF1, APEH, APOB, APP, APRT, ARG1, ARHGAP45, ARHGAP9, ARMC8, ARPC1A, ARPC1B, ARPC2, ARPC3, ARPC4, ARPC5, ARSB, ATAD3B, ATF1, ATF2, ATG12, ATG5, ATG7, ATOX1, ATP11A, ATP6AP2, ATP6V0A2, ATP6V0D1, ATP6V0E2, ATP6V1A, ATP6V1B1, ATP6V1B2, ATP6V1C1, ATP6V1D, ATP6V1E1, ATP6V1F, ATP6V1G1, ATP6V1H, B2M, B4GALT1, BAIAP2, BCL10, BCL2, BCL2L1, BIRC2, BIRC3, BPIFA1, BRK1, BST1, BST2, BTK, BTRC, C1QB, C1R, C1orf35, C3, C4A, C6, C6orf120, CAB39, CALM1, CALML5, CAMP, CAND1, CANT1, CAP1, CAPN1, CAPZA1, CAPZA2, CARD11, CARD9, CASP1, CASP10, CASP2, CASP4, CASP8, CASP9, CAT, CCL22, CCR2, CCT2, CCT8, CD19, CD247, CD300LB, CD33, CD36, CD4, CD44, CD46, CD47, CD58, CD59, CD63, CD81, CDA, CDC34, CDC42, CDC50A, CDK13, CEACAM1, CEACAM3, CEACAM6, CEP290, CFH, CFHR2, CFL1, CFP, CGAS, CHUK, CKAP4, CLEC7A, CLU, CMTM6, CNN2, COMMD3, COMMD9, COPB1, COTL1, CPNE1, CPNE3, CR1, CR2, CREB1, CREBBP, CRK, CSNK2B, CST3, CSTB, CTNNB1, CTSB, CTSD, CUL1, CXCL1, CXCR1, CXCR2, CYB5R3, CYBA, CYBB, CYFIP2, CYLD, DBNL, DCD, DDOST, DDX3X, DDX41, DEFA6, DEFB4A, DEGS1, DHX36, DHX58, DHX9, DIAPH1, DNAJC13, DNAJC3, DNAJC5, DNM1, DNM2, DNM3, DOCK1, DOCK2, DOK3, DSC1, DSG1, DSN1, DSP, DTX4, DUSP3, DUSP4, DUSP6, DUSP7, DYNC1H1, DYNC1LI1, DYNLL1, DYNLT1, ECSIT, EEA1, EEF1A1, EEF2, ELANE, ELK1, ELMO1, ELMO2, EP300, ERP44, FABP5, FADD, FAF2, FBXW11, FCGR1A, FCGR2A, FCGR3A, FGA, FGR, FLG2, FOS, FPR2, FRK, FTH1, FTL, FUCA1, FYN, GAA, GAB2, GCA, GDI2, GLB1, GM2A, GNLY, GNS, GPI, GRAP2, GRB2, GRN, GSDMD, GSDME, GSN, GSTP1, GUSB, GZMM, HBB, HCK, HERC5, HLA-B, HLA-C, HLA-E, HMGB1, HMOX1, HMOX2, HP, HRAS, HRNR, HSP90AA1, HSP90AB1, HSP90B1, HSPA1A, HSPA1B, HSPA6, HSPA8, HUWE1, ICAM3, IDH1, IFI16, IFIH1, IFNA1, IFNA10, IFNA13, IFNA14, IFNA16, IFNA17, IFNA2, IFNA21, IFNA4, IFNA5, IFNA6, IFNA7, IFNA8, IFNB1, IGF2R, IKBIP, IKBKB, IKBKE, IKBKG, IL1B, ILF2, IMPDH1, IMPDH2, IQGAP1, IQGAP2, IRAG2, IRAK1, IRAK2, IRAK3, IRAK4, IRF3, IRF7, ISG15, ITCH, ITGAL, ITGAM, ITGAV, ITGAX, ITGB2, ITK, ITPR1, ITPR2, ITPR3, JUN, JUP, KCMF1, KPNB1, KRAS, KRT1, LAIR1, LAMP1, LAMP2, LAMTOR1, LAMTOR3, LAT, LAT2, LCK, LCN2, LCP2, LGALS3, LGMN, LIMK1, LPCAT1, LRRC14, LRRC7, LRRFIP1, LTA4H, LY86, LY96, LYN, LYZ, MAGT1, MALT1, MAP2K1, MAP2K3, MAP2K4, MAP2K6, MAP2K7, MAP3K1, MAP3K14, MAP3K7, MAP3K8, MAPK1, MAPK10, MAPK11, MAPK12, MAPK13, MAPK14, MAPK3, MAPK7, MAPK8, MAPK9, MAPKAPK2, MAPKAPK3, MASP1, MAVS, MEF2A, MEF2C, MEFV, MGST1, MIF, MLEC, MME, MMP25, MMP9, MNDA, MOSPD2, MPO, MRE11, MS4A2, MS4A3, MUC1, MUC13, MUC16, MUC4, MUC5AC, MUCL1, MVP, MYD88, MYH9, MYO1C, MYO5A, MYO9B, N4BP1, NBEAL2, NCF1, NCF2, NCF4, NCK1, NCKAP1, NCKIPSD, NCSTN, NDUFC2, NF2, NFASC, NFATC1, NFATC2, NFATC3, NFKB1, NFKB2, NFKBIA, NFKBIB, NKIRAS1, NLRC3, NLRC4, NLRP3, NLRP4, NLRX1, NME2, NOD1, NOD2, NOS1, NOS2, NOS3, NPC2, NRAS, OLFM4, OLR1, ORMDL3, OSTF1, OTUD5, P2RX7, PA2G4, PADI2, PAFAH1B2, PAK1, PAK2, PAK3, PCBP2, PDAP1, PDPK1, PDXK, PDZD11, PECAM1, PELI1, PELI2, PELI3, PFKL, PGAM1, PGM1, PGRMC1, PIK3C3, PIK3CA, PIK3CB, PIK3R1, PIK3R2, PIK3R4, PIN1, PKM, PKP1, PLAC8, PLAU, PLAUR, PLCG1, PLCG2, PLD1, PLD2, PLD3, PLEKHO2, PNP, POLR1C, POLR1D, POLR2E, POLR2F, POLR2H, POLR2K, POLR2L, POLR3A, POLR3B, POLR3C, POLR3E, POLR3F, POLR3H, POLR3K, PPIA, PPIE, PPP2CA, PPP2CB, PPP2R1A, PPP2R1B, PPP2R5D, PPP3CA, PPP3CB, PPP3R1, PRDX4, PRDX6, PRG2, PRKACA, PRKACB, PRKACG, PRKCD, PRKCE, PRKCQ, PRKCSH, PRKDC, PROS1, PRSS2, PRSS3, PRTN3, PSAP, PSEN1, PSMA1, PSMA2, PSMA3, PSMA4, PSMA5, PSMA6, PSMA7, PSMA8, PSMB1, PSMB10, PSMB2, PSMB3, PSMB4, PSMB5, PSMB6, PSMB7, PSMB8, PSMB9, PSMC1, PSMC2, PSMC3, PSMC4, PSMC5, PSMC6, PSMD1, PSMD10, PSMD11, PSMD12, PSMD13, PSMD14, PSMD2, PSMD3, PSMD4, PSMD5, PSMD6, PSMD7, PSMD8, PSMD9, PSME1, PSME2, PSME3, PSME4, PSTPIP1, PTAFR, PTGES2, PTK2, PTPN11, PTPN4, PTPN6, PTPRB, PTPRC, PTPRJ, PTPRN2, PYCARD, PYGB, PYGL, RAB10, RAB14, RAB18, RAB27A, RAB31, RAB3A, RAB3D, RAB4B, RAB5B, RAB5C, RAB6A, RAB7A, RAB9B, RAC1, RAC2, RAF1, RAP1A, RAP1B, RAP2C, RASGRP1, RASGRP2, RELA, RELB, RHOA, RHOF, RHOG, RIGI, RIPK1, RIPK2, RIPK3, RNF135, RNF216, ROCK1, RPS27A, RPS6KA1, RPS6KA2, RPS6KA3, RPS6KA5, S100A1, S100A11, S100A7, S100A8, S100A9, S100B, SARM1, SCAMP1, SDCBP, SELL, SEM1, SEMG1, SERPINA1, SERPINA3, SERPINB12, SHC1, SIGIRR, SIKE1, SIRPA, SKP1, SLC2A3, SLC44A2, SNAP23, SNAP25, SNAP29, SOCS1, SOS1, SPTAN1, SRC, SRP14, STAT6, STING1, SUGT1, SURF4, SYK, TAB1, TAB2, TAB3, TANK, TAX1BP1, TBC1D10C, TBK1, TEC, TICAM1, TICAM2, TIFA, TIRAP, TKFC, TLR1, TLR2, TLR3, TLR4, TLR5, TLR7, TLR8, TLR9, TMC6, TMEM63A, TNFAIP3, TNFRSF1B, TNIP2, TOLLIP, TOM1, TOMM70, TP53, TRAF2, TRAF3, TRAF6, TRAPPC1, TREM2, TREX1, TRIM21, TRIM25, TRIM32, TRIM4, TRIM56, TSPAN14, TTR, TUBB, TUBB4B, TXK, TXN, TXNDC5, TXNIP, TYROBP, UBA3, UBA52, UBA7, UBB, UBC, UBE2D1, UBE2D2, UBE2D3, UBE2K, UBE2L6, UBE2M, UBE2N, UBE2V1, UBR4, USP14, USP18, VAMP8, VAPA, VAT1, VAV1, VAV2, VAV3, VCL, VCP, VRK3, VTN, WAS, WASF1, WASF2, WASF3, WASL, WIPF1, WIPF2, WIPF3, XRCC5, XRCC6, YES1, YPEL5

Column: 41540_2026_772_MOESM4_ESM.xlsx-IV-Table_S3_4_Prioritized_cytokine_signaling_genes_and_first_neighbors
Genes (609): ABCE1, ABL2, ADAM17, ADAR, AGER, AIP, AKT1, AKT2, AKT3, ALOX5, ALPK1, ANXA1, ANXA2, APP, ARF1, ARIH1, ATF1, ATF2, B2M, BATF, BCL2, BCL2L1, BCL2L11, BCL6, BECN1, BIRC2, BIRC3, BIRC5, BLNK, BOLA2, BRWD1, BTRC, CAMK2A, CAMK2B, CAMK2D, CAMK2G, CANX, CAPZA1, CASP1, CASP3, CASP8, CBL, CCL2, CCL20, CCL22, CCL3, CCL4, CCL5, CCND1, CCR1, CCR2, CCR5, CD36, CD4, CD40, CD40LG, CD44, CD80, CD86, CDC42, CDK1, CDKN1A, CDKN1B, CEBPD, CENPS, CENPX, CFL1, CHUK, CIITA, CISH, CNN2, CNTF, CNTFR, COL1A2, CREB1, CRK, CRKL, CSF1, CSF1R, CSF2, CSF2RB, CSF3, CSF3R, CSH1, CSK, CTF1, CTSG, CUL1, CUL5, CXCL1, CXCL10, CXCL2, CXCL8, DHX9, DUSP3, DUSP4, EGR1, EIF2AK2, EIF2S1, EIF2S2, EIF2S3, EIF4A1, EIF4A3, EIF4E, EIF4E2, EIF4G1, EIF4G2, ELK1, ELOB, ELOC, FAAP100, FAAP20, FAAP24, FANCA, FANCB, FANCC, FANCE, FANCF, FANCG, FANCL, FANCM, FASLG, FBXW11, FCGR1A, FGF2, FLNA, FLNB, FLT3, FLT3LG, FN1, FOS, FOXO1, FOXO3, FPR1, FSCN1, FYN, GAB2, GAB3, GATA3, GH1, GHR, GRAP2, GRB10, GRB2, GSDMD, GSTO1, H3C1, H3C10, H3C11, H3C12, H3C13, H3C14, H3C15, H3C2, H3C3, H3C4, H3C6, H3C7, H3C8, HAVCR2, HCK, HERC5, HGF, HIF1A, HLA-A, HLA-B, HLA-C, HLA-DQA1, HLA-DQA2, HLA-DQB1, HLA-DRA, HLA-DRB1, HLA-DRB3, HLA-DRB4, HLA-DRB5, HMGB1, HMOX1, HNRNPA2B1, HNRNPF, HRAS, HSP90AA1, HSP90B1, HSPA1A, HSPA1B, HSPA1L, HSPA2, HSPA8, HSPA9, ICAM1, IFI35, IFIT1, IFIT3, IFITM2, IFNA1, IFNA10, IFNA13, IFNA14, IFNA16, IFNA17, IFNA2, IFNA21, IFNA4, IFNA5, IFNA6, IFNA7, IFNA8, IFNAR1, IFNAR2, IFNB1, IFNG, IFNGR1, IKBIP, IKBKB, IKBKG, IL10, IL10RA, IL10RB, IL11, IL11RA, IL12RB1, IL12RB2, IL13, IL13RA1, IL13RA2, IL15, IL15RA, IL16, IL17A, IL17F, IL18, IL18RAP, IL19, IL1A, IL1B, IL1R1, IL1RAP, IL1RN, IL2, IL20RA, IL20RB, IL21, IL21R, IL22, IL22RA1, IL23A, IL23R, IL24, IL26, IL27, IL27RA, IL2RA, IL2RB, IL2RG, IL3, IL33R, IL3RA, IL4, IL4R, IL5, IL5RA, IL6, IL6R, IL6ST, IL7, IL7R, IL9, IL9R, ILF2, ILF3, INPP5D, INPPL1, IP6K2, IRAK1, IRAK2, IRAK3, IRAK4, IRF1, IRF2, IRF3, IRF4, IRF5, IRF7, IRF8, IRF9, IRS1, IRS2, ISG15, ITGAM, ITGAX, ITGB1, ITGB2, JAK1, JAK2, JAK3, JUN, JUNB, KPNA1, KPNA2, KPNA3, KPNA4, KPNB1, KRAS, LCK, LCN2, LGALS9, LIF, LIFR, LMNB1, LYN, MAP2K1, MAP2K3, MAP2K4, MAP2K7, MAP3K14, MAP3K3, MAP3K7, MAP3K8, MAPK1, MAPK10, MAPK11, MAPK14, MAPK3, MAPK7, MAPK8, MAPK9, MAPKAPK2, MAPKAPK3, MAPT, MAVS, MCL1, MEF2A, MEF2C, MID1, MIF, MMP1, MMP2, MMP3, MMP9, MSN, MUC1, MX1, MYC, MYD88, NANOG, NCAM1, NCK1, NDN, NEDD4, NFKB1, NFKB2, NFKBIA, NFKBIB, NKIRAS1, NOD1, NOS2, NPM1, NRAS, NUP107, NUP133, NUP153, NUP160, NUP210, NUP214, NUP50, NUP62, NUP85, NUP93, NUP98, OAS2, OPRD1, OPRM1, OSM, OSMR, P4HB, PAK2, PELI3, PIAS1, PIK3CA, PIK3CB, PIK3CD, PIK3CG, PIK3R1, PIK3R2, PIK3R3, PIM1, PIN1, PITPNA, PLCG1, PLCG2, PML, POMC, POU2F1, PPIA, PPM1B, PPP2CA, PPP2CB, PPP2R1A, PPP2R1B, PPP2R5A, PPP2R5D, PRKACA, PRKCD, PRKRA, PRL, PRTN3, PSMA1, PSMA2, PSMA3, PSMA4, PSMA5, PSMA6, PSMA7, PSMB1, PSMB10, PSMB2, PSMB3, PSMB4, PSMB5, PSMB6, PSMB7, PSMB8, PSMB9, PSMC1, PSMC2, PSMC3, PSMC4, PSMC5, PSMC6, PSMD1, PSMD10, PSMD11, PSMD12, PSMD13, PSMD14, PSMD2, PSMD3, PSMD4, PSMD5, PSMD6, PSMD7, PSMD8, PSMD9, PSME1, PSME2, PSME3, PTAFR, PTGS2, PTK2B, PTPN1, PTPN11, PTPN12, PTPN13, PTPN14, PTPN18, PTPN2, PTPN23, PTPN4, PTPN5, PTPN6, PTPN7, PTPRJ, PTPRZ1, RAE1, RAF1, RAG1, RAG2, RALA, RANBP2, RAP1B, RAPGEF1, RBX1, RELA, RELB, RHOU, RIGI, RIPK2, RNASEL, RNF7, RORA, RORC, RPLP0, RPS27A, RPS6KA1, RPS6KA2, RPS6KA3, RPS6KA5, S100B, S1PR1, SAA1, SAMHD1, SDC1, SEC13, SEM1, SERPINB2, SH2B1, SH2B3, SHC1, SIGIRR, SKP1, SLA, SLA2, SMAD3, SMAD7, SMARCA4, SNAP25, SNCA, SOCS1, SOCS2, SOCS3, SOCS5, SOCS6, SOD1, SOD2, SOS1, SOS2, SOX2, SP100, SPHK1, SQSTM1, SRC, STAT1, STAT2, STAT3, STAT4, STAT5A, STAT5B, STAT6, STX1A, SUMO1, SYK, TAB1, TAB2, TAB3, TALDO1, TARBP2, TBK1, TCP1, TEC, TGFB1, THOC5, TIMP1, TNF, TNFRSF11A, TNFRSF14, TNFRSF18, TNFRSF1A, TNFRSF1B, TNFSF11, TNFSF13, TNFSF13B, TNFSF14, TNIP2, TP53, TPR, TRAF2, TRAF3, TRAF6, TRIM10, TRIM17, TRIM2, TRIM21, TRIM25, TRIM29, TRIM46, TRIM8, TSLP, TUBA1A, TUBA1B, TUBA1C, TUBA3C, TUBA3E, TUBA4A, TUBA4B, TUBA8, TUBAL3, TUBB2A, TUBB2B, TUBB3, TUBB4A, TUBB4B, TUBB6, TWIST1, TYK2, UBA3, UBA52, UBA7, UBB, UBC, UBE2D1, UBE2D2, UBE2D3, UBE2E1, UBE2I, UBE2L6, UBE2M, UBE2N, UBE2V1, USP14, USP18, VAMP2, VAMP7, VAV1, VCAM1, VIM, XAF1, YBX1, YES1, YWHAZ, ZEB1

Column: 41540_2026_772_MOESM4_ESM.xlsx-IV-Unnamed_4
Genes (685): ABCE1, ABL2, ADAM17, ADAR, AGER, AIP, AKT1, AKT2, AKT3, ALOX5, ALPK1, ANXA1, ANXA2, APP, ARF1, ARIH1, ATF1, ATF2, B2M, BATF, BCL2, BCL2L1, BCL2L11, BCL6, BECN1, BIRC2, BIRC3, BIRC5, BLNK, BOLA2, BRWD1, BST2, BTRC, CAMK2A, CAMK2B, CAMK2D, CAMK2G, CANX, CAPZA1, CASP1, CASP3, CASP8, CBL, CCL2, CCL20, CCL22, CCL3, CCL4, CCL5, CCND1, CCR1, CCR2, CCR5, CD27, CD36, CD4, CD40, CD40LG, CD44, CD70, CD80, CD86, CDC42, CDK1, CDKN1A, CDKN1B, CEBPD, CENPS, CENPX, CFL1, CHUK, CIITA, CISH, CLCF1, CNN2, CNTF, CNTFR, COL1A2, CREB1, CRK, CRKL, CSF1, CSF1R, CSF2, CSF2RB, CSF3, CSF3R, CSH1, CSK, CTF1, CUL1, CUL5, CXCL1, CXCL10, CXCL2, CXCL8, DHX9, DNAJC3, DUSP3, DUSP4, DUSP6, DUSP7, EBI3, EDA2R, EDARADD, EGR1, EIF2AK2, EIF2S1, EIF2S2, EIF2S3, EIF4A1, EIF4A2, EIF4A3, EIF4E, EIF4E2, EIF4E3, EIF4G1, EIF4G2, EIF4G3, ELK1, ELOB, ELOC, FAAP100, FAAP24, FANCA, FANCB, FANCC, FANCE, FANCF, FANCG, FANCL, FANCM, FASLG, FBXW11, FCGR1A, FGF2, FLNA, FLNB, FLT3, FLT3LG, FN1, FOS, FOXO1, FOXO3, FSCN1, FYN, GAB2, GAB3, GATA3, GBP1, GBP2, GBP3, GBP4, GBP5, GH1, GHR, GRAP2, GRB10, GRB2, GSDMD, GSTO1, H3C1, H3C10, H3C11, H3C12, H3C13, H3C14, H3C15, H3C2, H3C3, H3C4, H3C6, H3C7, H3C8, HAVCR2, HCK, HERC5, HGF, HIF1A, HLA-A, HLA-B, HLA-C, HLA-DRA, HLA-DRB1, HLA-DRB3, HLA-DRB4, HLA-DRB5, HLA-E, HLA-F, HMGB1, HMOX1, HNRNPA2B1, HNRNPDL, HNRNPF, HRAS, HSP90AA1, HSP90B1, HSPA1A, HSPA1B, HSPA1L, HSPA2, HSPA8, HSPA9, ICAM1, IFI27, IFI35, IFI6, IFIT1, IFIT2, IFIT3, IFIT5, IFITM1, IFITM2, IFITM3, IFNA1, IFNA10, IFNA13, IFNA14, IFNA16, IFNA17, IFNA2, IFNA21, IFNA4, IFNA5, IFNA6, IFNA7, IFNA8, IFNAR1, IFNAR2, IFNB1, IFNG, IFNGR1, IFNGR2, IFNL1, IFNL3, IFNLR1, IKBIP, IKBKB, IKBKG, IL10, IL10RA, IL10RB, IL11, IL11RA, IL12A, IL12RB1, IL12RB2, IL13, IL13RA1, IL13RA2, IL15, IL15RA, IL16, IL17A, IL17F, IL17RA, IL17RB, IL18, IL18RAP, IL19, IL1A, IL1B, IL1R1, IL1RAP, IL1RN, IL2, IL20RA, IL20RB, IL21, IL21R, IL22, IL22RA1, IL23A, IL23R, IL24, IL25, IL26, IL27, IL27RA, IL2RA, IL2RB, IL2RG, IL3, IL32, IL33, IL33R, IL3RA, IL4, IL4R, IL5, IL5RA, IL6, IL6R, IL6ST, IL7, IL7R, IL9, IL9R, ILF2, ILF3, INPP5D, INPPL1, IP6K2, IRAK1, IRAK2, IRAK3, IRAK4, IRF1, IRF2, IRF3, IRF4, IRF5, IRF7, IRF8, IRF9, IRS1, IRS2, ISG15, ISG20, ITGAM, ITGAX, ITGB1, ITGB2, JAK1, JAK2, JAK3, JUN, JUNB, KPNA1, KPNA2, KPNA3, KPNA4, KPNB1, KRAS, LCK, LCN2, LCP1, LGALS9, LIF, LIFR, LMNB1, LRRC14, LYN, MAP2K1, MAP2K3, MAP2K4, MAP2K6, MAP2K7, MAP3K14, MAP3K3, MAP3K7, MAP3K8, MAPK1, MAPK10, MAPK11, MAPK14, MAPK3, MAPK7, MAPK8, MAPK9, MAPKAPK2, MAPKAPK3, MAPT, MAVS, MCL1, MEF2A, MEF2C, MID1, MIF, MMP1, MMP2, MMP3, MMP9, MSN, MTAP, MUC1, MX1, MX2, MYC, MYD88, N4BP1, NANOG, NCAM1, NCK1, NDN, NEDD4, NFKB1, NFKB2, NFKBIA, NFKBIB, NKIRAS1, NLRX1, NOD1, NOD2, NOS2, NPM1, NRAS, NUP107, NUP133, NUP153, NUP155, NUP160, NUP188, NUP205, NUP210, NUP214, NUP35, NUP50, NUP54, NUP62, NUP85, NUP93, NUP98, OAS1, OAS2, OAS3, OASL, OSM, OSMR, P4HB, PAK2, PDCD4, PELI1, PELI2, PELI3, PIAS1, PIK3CA, PIK3CB, PIK3CD, PIK3CG, PIK3R1, PIK3R2, PIK3R3, PIM1, PIN1, PITPNA, PLCG1, PLCG2, PML, POM121, POMC, POU2F1, PPIA, PPM1B, PPP2CA, PPP2CB, PPP2R1A, PPP2R1B, PPP2R5A, PPP2R5D, PRKACA, PRKCD, PRKRA, PRL, PRLR, PRTN3, PSMA1, PSMA2, PSMA3, PSMA4, PSMA5, PSMA6, PSMA7, PSMA8, PSMB1, PSMB10, PSMB2, PSMB3, PSMB4, PSMB5, PSMB6, PSMB7, PSMB8, PSMB9, PSMC1, PSMC2, PSMC3, PSMC4, PSMC5, PSMC6, PSMD1, PSMD10, PSMD11, PSMD12, PSMD13, PSMD14, PSMD2, PSMD3, PSMD4, PSMD5, PSMD6, PSMD7, PSMD8, PSMD9, PSME1, PSME2, PSME3, PSME4, PTAFR, PTGS2, PTK2B, PTPN1, PTPN11, PTPN12, PTPN13, PTPN14, PTPN18, PTPN2, PTPN23, PTPN4, PTPN6, PTPN7, PTPN9, PTPRJ, PTPRZ1, RAE1, RAF1, RAG1, RAG2, RALA, RANBP2, RAP1B, RAPGEF1, RBX1, RELA, RELB, RHOU, RIGI, RIPK2, RNASEL, RORA, RORC, RPLP0, RPS27A, RPS6KA1, RPS6KA2, RPS6KA3, RPS6KA5, RSAD2, S100B, S1PR1, SAMHD1, SDC1, SEC13, SEH1L, SEM1, SERPINB2, SH2B1, SH2B3, SHC1, SIGIRR, SKP1, SLA, SLA2, SMAD3, SMAD7, SMARCA4, SNAP25, SNCA, SNRPA1, SOCS1, SOCS2, SOCS3, SOCS5, SOCS6, SOD1, SOD2, SOS1, SOS2, SOX2, SP100, SPHK1, SQSTM1, SRC, STAT1, STAT2, STAT3, STAT4, STAT5A, STAT5B, STAT6, STX1A, STX3, STX4, SUMO1, SYK, TAB1, TAB2, TAB3, TALDO1, TARBP2, TBK1, TCP1, TEC, TGFB1, THOC5, TIFA, TIMP1, TNF, TNFRSF11A, TNFRSF13B, TNFRSF13C, TNFRSF14, TNFRSF17, TNFRSF18, TNFRSF1A, TNFRSF1B, TNFRSF4, TNFSF11, TNFSF13, TNFSF13B, TNFSF14, TNIP2, TOLLIP, TP53, TPR, TRAF2, TRAF3, TRAF6, TRIM10, TRIM17, TRIM2, TRIM21, TRIM22, TRIM25, TRIM26, TRIM29, TRIM34, TRIM38, TRIM45, TRIM46, TRIM5, TRIM6, TRIM62, TRIM68, TRIM8, TSLP, TUBA1A, TUBA1B, TUBA1C, TUBA3C, TUBA3E, TUBA4A, TUBA4B, TUBA8, TUBAL3, TUBB1, TUBB2A, TUBB2B, TUBB3, TUBB4A, TUBB4B, TUBB6, TUBB8, TWIST1, TXLNA, TYK2, UBA3, UBA52, UBA7, UBB, UBC, UBE2D1, UBE2D2, UBE2D3, UBE2E1, UBE2I, UBE2L6, UBE2M, UBE2N, UBE2V1, USP14, USP18, VAMP2, VAMP7, VAV1, VCAM1, VEGFA, VIM, VRK3, XAF1, YBX1, YES1, YWHAZ, ZEB1

Column: 41540_2026_772_MOESM4_ESM.xlsx-V-Table_S3_5_Prioritized_interleukin-1_family_signaling_genes_and_first_neighbors
Genes (122): AGER, ALOX5, ALPK1, APP, BTRC, CASP1, CASP8, CHUK, CTSG, CUL1, FBXW11, GSDMD, HMGB1, IKBIP, IKBKB, IKBKG, IL13, IL18, IL18RAP, IL1A, IL1B, IL1R1, IL1RAP, IL1RN, IL33R, IL4, IRAK1, IRAK2, IRAK3, IRAK4, MAP2K1, MAP2K4, MAP3K3, MAP3K7, MAP3K8, MAPK8, MYD88, NFKB1, NFKB2, NFKBIA, NFKBIB, NKIRAS1, NOD1, PELI3, PSMA1, PSMA2, PSMA3, PSMA4, PSMA5, PSMA6, PSMA7, PSMB1, PSMB10, PSMB2, PSMB3, PSMB4, PSMB5, PSMB6, PSMB7, PSMB8, PSMB9, PSMC1, PSMC2, PSMC3, PSMC4, PSMC5, PSMC6, PSMD1, PSMD10, PSMD11, PSMD12, PSMD13, PSMD14, PSMD2, PSMD3, PSMD4, PSMD5, PSMD6, PSMD7, PSMD8, PSMD9, PSME1, PSME2, PSME3, PTPN11, PTPN12, PTPN13, PTPN14, PTPN18, PTPN2, PTPN23, PTPN4, PTPN5, PTPN6, PTPN7, RBX1, RELA, RIPK2, RPS27A, S100B, SAA1, SEM1, SIGIRR, SKP1, SMAD3, SQSTM1, STAT3, TAB1, TAB2, TAB3, TBK1, TNIP2, TP53, TRAF2, TRAF6, UBA52, UBB, UBC, UBE2N, UBE2V1, USP14, USP18

Column: 41540_2026_772_MOESM4_ESM.xlsx-V-Unnamed_4
Genes (132): AGER, ALOX5, ALPK1, APP, BTRC, CASP1, CASP8, CHUK, CUL1, FBXW11, GSDMD, HMGB1, IKBIP, IKBKB, IKBKG, IL13, IL18, IL18RAP, IL1A, IL1B, IL1R1, IL1RAP, IL1RN, IL33, IL33R, IL4, IRAK1, IRAK2, IRAK3, IRAK4, LRRC14, MAP2K1, MAP2K4, MAP2K6, MAP3K3, MAP3K7, MAP3K8, MAPK8, MYD88, N4BP1, NFKB1, NFKB2, NFKBIA, NFKBIB, NKIRAS1, NLRX1, NOD1, NOD2, PELI1, PELI2, PELI3, PSMA1, PSMA2, PSMA3, PSMA4, PSMA5, PSMA6, PSMA7, PSMA8, PSMB1, PSMB10, PSMB2, PSMB3, PSMB4, PSMB5, PSMB6, PSMB7, PSMB8, PSMB9, PSMC1, PSMC2, PSMC3, PSMC4, PSMC5, PSMC6, PSMD1, PSMD10, PSMD11, PSMD12, PSMD13, PSMD14, PSMD2, PSMD3, PSMD4, PSMD5, PSMD6, PSMD7, PSMD8, PSMD9, PSME1, PSME2, PSME3, PSME4, PTPN11, PTPN12, PTPN13, PTPN14, PTPN18, PTPN2, PTPN23, PTPN4, PTPN6, PTPN7, PTPN9, RBX1, RELA, RIPK2, RPS27A, S100B, SEM1, SIGIRR, SKP1, SMAD3, SQSTM1, STAT3, TAB1, TAB2, TAB3, TBK1, TIFA, TNIP2, TOLLIP, TP53, TRAF2, TRAF6, UBA52, UBB, UBC, UBE2N, UBE2V1, USP14, USP18

Column: 41540_2026_772_MOESM4_ESM.xlsx-VI-Table_S3_6_Prioritized_interleukin-6_family_signaling_genes_and_first_neighbors
Genes (20): CBL, CNTF, CNTFR, CTF1, IL11, IL11RA, IL6, IL6R, IL6ST, JAK1, JAK2, LIF, LIFR, OSM, OSMR, PTPN11, SOCS3, STAT1, STAT3, TYK2

Column: 41540_2026_772_MOESM4_ESM.xlsx-VI-Unnamed_4
Genes (21): CBL, CLCF1, CNTF, CNTFR, CTF1, IL11, IL11RA, IL6, IL6R, IL6ST, JAK1, JAK2, LIF, LIFR, OSM, OSMR, PTPN11, SOCS3, STAT1, STAT3, TYK2

Column: 41540_2026_772_MOESM4_ESM.xlsx-VII-Table_S3_7_Prioritized_insulin_receptor_signaling_genes_and_first_neighbors
Genes (67): AKT2, ATP6AP1, ATP6V0D1, ATP6V1A, ATP6V1B1, ATP6V1B2, ATP6V1D, ATP6V1E1, ATP6V1G1, ATP6V1H, CTSD, FGF1, FGF10, FGF16, FGF17, FGF18, FGF19, FGF2, FGF20, FGF22, FGF23, FGF3, FGF4, FGF5, FGF6, FGF7, FGF8, FGF9, FGFR1, FGFR2, FGFR3, FGFR4, FLT3, FLT3LG, FRS2, GAB1, GAB2, GRB10, GRB2, HRAS, IDE, INS, INSR, IRS1, IRS2, KL, KLB, KRAS, MAPK1, MAPK3, NRAS, PDE3B, PDPK1, PIK3C3, PIK3CA, PIK3CB, PIK3R1, PIK3R2, PIK3R4, PTPN1, PTPN11, PTPRF, SHC1, SOS1, TCIRG1, TLR9, TRIB3

Column: 41540_2026_772_MOESM4_ESM.xlsx-VII-Unnamed_4
Genes (71): AKT2, ATP6AP1, ATP6V0A2, ATP6V0D1, ATP6V0E2, ATP6V1A, ATP6V1B1, ATP6V1B2, ATP6V1C1, ATP6V1D, ATP6V1E1, ATP6V1F, ATP6V1G1, ATP6V1H, CTSD, FGF1, FGF10, FGF16, FGF17, FGF18, FGF19, FGF2, FGF20, FGF22, FGF23, FGF3, FGF4, FGF5, FGF6, FGF7, FGF8, FGF9, FGFR1, FGFR2, FGFR3, FGFR4, FLT3, FLT3LG, FRS2, GAB1, GAB2, GRB10, GRB2, HRAS, IDE, INS, INSR, IRS1, IRS2, KL, KLB, KRAS, MAPK1, MAPK3, NRAS, PDE3B, PDPK1, PIK3C3, PIK3CA, PIK3CB, PIK3R1, PIK3R2, PIK3R4, PTPN1, PTPN11, PTPRF, SHC1, SOS1, THEM4, TLR9, TRIB3

Column: 41540_2026_772_MOESM4_ESM.xlsx-VIII-Table_S3_8_Prioritized_GLUT4_translocation_genes_and_first_neighbors
Genes (57): ACTB, ACTG1, AKT1, AKT2, ASPSCR1, CALM1, EXOC2, EXOC3, EXOC4, EXOC5, EXOC6, EXOC7, EXOC8, KIF3A, KIF3B, KIFAP3, MYH9, MYO1C, PRKAA2, PRKAB1, PRKAB2, PRKAG1, PRKAG2, PRKAG3, RAB10, RAB11A, RAB14, RAB4A, RAC1, RALA, RALGAPB, SFN, SLC2A4, TBC1D1, TBC1D4, TUBA1A, TUBA1B, TUBA1C, TUBA3C, TUBA3E, TUBA4A, TUBA4B, TUBA8, TUBAL3, TUBB2A, TUBB2B, TUBB3, TUBB4A, TUBB4B, TUBB6, VAMP2, YWHAB, YWHAE, YWHAG, YWHAH, YWHAQ, YWHAZ

Column: 41540_2026_772_MOESM4_ESM.xlsx-VIII-Unnamed_4
Genes (67): ACTB, ACTG1, AKT1, AKT2, ASPSCR1, CALM1, EXOC1, EXOC2, EXOC3, EXOC4, EXOC5, EXOC6, EXOC7, EXOC8, KIF3A, KIF3B, KIFAP3, MYH9, MYO1C, MYO5A, PRKAA2, PRKAB1, PRKAB2, PRKAG1, PRKAG2, PRKAG3, RAB10, RAB11A, RAB13, RAB14, RAB4A, RAB8A, RAC1, RALA, RALGAPA2, RALGAPB, RHOQ, SFN, SLC2A4, SNAP23, STX4, TBC1D1, TBC1D4, TUBA1A, TUBA1B, TUBA1C, TUBA3C, TUBA3E, TUBA4A, TUBA4B, TUBA8, TUBAL3, TUBB1, TUBB2A, TUBB2B, TUBB3, TUBB4A, TUBB4B, TUBB6, TUBB8, VAMP2, YWHAB, YWHAE, YWHAG, YWHAH, YWHAQ, YWHAZ

Column: 41540_2026_772_MOESM4_ESM.xlsx-IX-Table_S3_9_Prioritized_androgen_biosynthesis_genes_and_first_neighbors
Genes (6): CGA, CYP17A1, HSD17B12, HSD17B3, LHB, POMC

Column: 41540_2026_772_MOESM4_ESM.xlsx-IX-Unnamed_4
Genes (5): CGA, CYP17A1, HSD17B12, HSD17B3, POMC

Column: 41540_2026_772_MOESM4_ESM.xlsx-X-Table_S3_10_Prioritized_insulin_resistance_genes_and_first_neighbors
Genes (55): ABCC8, ADCY3, AKT2, APPL1, BLK, BLM, CAV1, CAVIN1, CCDC28B, CEP19, CNOT1, CYP19A1, EIF2AK3, ENPP1, ERCC6, FOS, GATA6, GCK, GRB10, HMGA1, HNF1A, HNF4A, IGF1, IL6, INS, INSR, IRF4, IRS1, IRS2, KLF11, LEP, LEPR, LMNA, LMNB2, MAPK8IP1, MICU1, MKKS, MTNR1B, NEUROD1, NPHP1, PDX1, PIK3R1, PLAGL1, POLD1, PPARG, PTPN1, RETN, SCAPER, SCLT1, SLC2A2, STAT3, TCF7L2, TRIM32, WFS1, WRN
